Gene lists read by software from the paper's tables and supplementary files (Rummagene). Names were converted to human gene symbols, whatever the organism studied; row order is not kept.

Genes (41): ANKRA2, ANLN, BBOF1, BUB1, CAPN8, CCNA2, CCNB2, CDC20, CDC45, CDCA3, CDCA5, CDCA8, CENPA, CEP55, CHEK1, CIRBP, DLGAP5, DNAI7, DYNLRB2, ESR1, EVL, FOXM1, GATA3, GTPBP4, GTSE1, HJURP, KIF13B, KIF2C, LMNB2, MCM10, MCM6, MELK, NME5, PRR11, RABEP1, RUNDC1, SACK1D, TBC1D9, TRIP13, TTK, WDR19
Column: 12911_2016_292_MOESM1_ESM.docx-1-Gene

Genes (42): ANKRA2, ANLN, BBOF1, BUB1, CAPN8, CCNA2, CCNB2, CDC20, CDC45, CDCA3, CDCA5, CDCA8, CENPA, CEP55, CIRBP, DLGAP5, DNAI7, DYNLRB2, EVL, FOXM1, GATA3, GTPBP4, GTSE1, HJURP, HR, KIF13B, KIF2C, LMNB2, LRIG1, MCM10, MCM6, MELK, NME5, PRR11, RABEP1, RUNDC1, SACK1D, SCUBE2, TBC1D9, TRIP13, TTK, WDR19
Column: 12911_2016_Article_292.nxml--Unnamed_0

Paper: PMC4959370
